Gene lists read by software from the paper's tables and supplementary files (Rummagene). Names were converted to human gene symbols, whatever the organism studied; row order is not kept.

Genes (518): AARS1, ABCA1, ABCG4, ABHD17B, ABHD17C, ABLIM2, ABR, ACBD3, ACSL4, ACTB, ACTG1, ACTR3, ACVR1B, ACVR2A, ADAM19, ADAMTS5, ADCYAP1, ADD3, ADPGK, ADRA2B, AFF2, AGAP1, AGFG1, AGO1, AGPAT3, AHCYL1, AKAP12, AKAP9, AKIRIN1, ALKBH1, AMOT, AMOTL2, ANGPT2, ANKRD28, ANO6, AP1G1, AP2B1, AP3M2, AP3S1, APPBP2, AREL1, ARHGAP24, ARHGAP26, ARHGAP28, ARHGAP5, ARHGAP6, ARID4B, ARL5B, ARMCX3, ARPC5, ASAP2, ATAD2B, ATF1, ATG9B, ATP2B1, ATP6V0B, ATXN2, ATXN7L1, ATXN7L3, BAAT, BACE1, BACH2, BAZ2A, BCL11B, BCR, BIRC2, BLCAP, BLOC1S2, BSN, BZW1, CABP1, CACHD1, CACNB2, CAMK1D, CAMK2D, CAMKK1, CAMSAP2, CAPRIN1, CAPZB, CARMIL1, CASP10, CASZ1, CAV2, CBFB, CC2D1B, CCDC25, CCDC62, CCDC88A, CCL20, CCN2, CCNA2, CCND2, CCNJ, CCNL1, CD47, CD53, CD93, CDC27, CDC37L1, CDH2, CDK6, CDR2L, CFL2, CITED2, CLEC16A, CLINT1, CMTM8, CNOT4, CNOT6L, CORO2B, COXFA4, CPEB1, CPEB3, CPEB4, CREB5, CREBL2, CRISPLD2, CRK, CRKL, CSMD3, CSNK1G1, CSPP1, CSTF3, CTNNBIP1, CTNND1, CUL5, CXCL3, DACH1, DAG1, DAGLA, DCP2, DENND4B, DENND5B, DERL2, DIXDC1, DLG4, DLX6, DNAJB11, DNM3, DOCK9, DOK6, DPH5, DPY19L4, DPYSL2, DRG1, DUSP6, DYRK1A, EBF3, EEA1, EEF1AKMT3, EFNA1, EFNA3, EFNB3, EIF4A2, EIF4B, EIF4EBP2, ELMO1, EPB41L5, EPHB3, EPS15, ERBB4, ERF, ERG, ERLIN1, ERP44, ESR1, ETNK1, ETS1, EXOC8, EYA3, EYA4, F11R, FAM135A, FAM81A, FARP1, FBXL3, FBXO28, FBXO34, FBXO45, FGF5, FGFBP3, FKBP3, FLI1, FLNB, FMNL2, FN1, FNDC3A, FNDC3B, FOXO1, FRS2, FRYL, FSCN1, FUS, FZD4, FZD7, GABARAPL2, GALNT1, GARRE1, GBA1, GCC1, GCC2, GCLM, GFRA1, GGT7, GIGYF1, GK5, GLIS1, GLIS3, GMFB, GPHN, GRB10, GRPEL2, H2AX, HAVCR2, HDAC4, HECW2, HEMK1, HEY1, HHEX, HIC2, HLTF, HOXA1, HOXC11, HS3ST4, HTR2C, HYAL2, IGF1R, INHBB, INO80, IRS1, IRS2, ITGB3, ITGB8, ITPR2, IVNS1ABP, IYD, JPH1, KCNA1, KCNA4, KCNJ12, KCNK1, KDM2B, KDM7A, KIF21A, KLF14, KLF5, KLHDC10, KLHL18, KLHL28, KRT7, LAMP2, LARP4B, LASP1, LDB1, LENG8, LHFPL2, LMBR1L, LNPK, LOX, LPIN2, LRP2, LRRC59, LUZP2, LYVE1, MAF, MAGI2, MAP3K3, MAP4K2, MAP4K4, MAP9, MAPK1, MDFIC, MECP2, MED13, MEGF11, MEST, MFAP3, MKX, MPZL1, MPZL2, MRPL17, MRTFB, MSI2, MTF1, MTMR4, MTX3, MUC1, MYC, MYO1D, MYO5A, MYO6, NAB2, NAV3, NDFIP2, NEDD4L, NEDD9, NEGR1, NET1, NEXMIF, NFE2L1, NFIB, NLGN1, NLN, NR1D2, NR2F2, NR4A2, NR4A3, NRCAM, NRP2, NTN4, NUAK1, NUDT4, NUFIP2, ORC2, OS9, OSBPL9, PAK1, PAK5, PALM2AKAP2, PALS1, PAN2, PAQR9, PARP8, PBX3, PCDH20, PDCD4, PDE11A, PDE7B, PDGFD, PDXK, PEG10, PHF20L1, PHF21A, PHLDB2, PHOX2B, PHRF1, PHTF1, PIGF, PKNOX2, PLAGL2, PLCL2, PLXDC1, PMP22, POGZ, PPFIA3, PPIP5K2, PPP1R9A, PPP3CA, PPP4R3B, PRC1, PRDM10, PRDM2, PRKD3, PRPSAP2, PSD2, PSD3, PTBP3, PTGFR, PTPRT, QKI, QSER1, RAB11FIP4, RAB14, RAB3IP, RAD23B, RAD51B, RAG1, RALGPS1, RAP2B, RAPGEF2, RAPH1, RASA1, RASA2, RASSF5, RBM47, RBPMS, RBPMS2, RC3H1, RCOR1, REEP1, REV3L, RGL1, RGS7, RIMS1, RIN2, RINT1, RNF170, RNF207, RNF216, RNF8, RPS6KA6, RPS6KB1, RREB1, RSPO1, RTKN, RTL9, SACM1L, SBF2, SCAMP3, SCN2A, SCN3A, SEC62, SEMA3A, SEMA6A, SENP1, SENP2, SERTAD2, SGCZ, SH2B3, SH3BGRL2, SIRPA, SKP1, SLC1A2, SLC24A3, SLC25A25, SLC26A9, SLC39A8, SLC4A5, SLC7A8, SLITRK4, SLITRK6, SLN, SMAD3, SMAD4, SMAD5, SNTA1, SNX15, SNX27, SOCS7, SON, SOX11, SOX9, SP8, SPATS2, SPOP, SPSB4, SPTY2D1, SRGAP1, SRGAP2, SS18, SSBP3, SSH2, ST6GALNAC3, STAM, STC1, SUPT7L, SYNJ1, TAFA2, TAGLN2, TBC1D12, TBC1D15, TBC1D22B, TBPL1, TBX15, TENM1, TENT2, TENT4B, TENT5C, TGFBR2, TJP1, TLE4, TLL1, TLN2, TM9SF4, TMEM178A, TMEM255A, TMEM86A, TMEM92, TMEM9B, TMOD1, TNFRSF11B, TOMM40L, TP53BP1, TRAM1, TRIM2, TSPYL4, UBA6, UBE2Z, UBTD2, UBTF, UHRF1, USP31, USP46, UTY, UVRAG, UXS1, VANGL1, VAPA, VASN, VEZF1, VGLL4, VPS54, WDFY3, WDR43, WWC2, XIRP1, XRN1, YES1, YTHDC1, YTHDF2, ZBTB10, ZBTB2, ZBTB33, ZBTB43, ZBTB6, ZC3H11A, ZDHHC8, ZDHHC9, ZFHX4, ZFP2, ZFYVE9, ZNF138, ZNF181, ZNF37A, ZNF384, ZNF423, ZSCAN22, ZSWIM6
Column: Table2.XLSX-Sheet1-TARGET_GENE
Caption: Click here for additional data file

Paper: PMC8965462
